Gene lists read by software from the paper's tables and supplementary files (Rummagene). Names were converted to human gene symbols, whatever the organism studied; row order is not kept.

Genes (37): ADAM19, ATXN1, CBX6, CHST11, CNOT6L, CSNK1G3, CTNNB1, DNAJC1, DYNC1H1, ENTPD1, FMNL1, GALNT11, GSPT1, GTF2I, JAK1, JAK3, KPNA6, LAG3, MAPRE2, MYCBP2, NFKBIZ, PDE4D, PRDM1, RAD23B, RALGAPA1, RAPGEF1, RBM6, SACM1L, SEC14L1, SEC31A, SNX9, SOCS3, TRA2A, TYMP, USP34, USP7, VPS37B
Column: tcr-15-10-747-supplementary.pdf-3-Gene

Genes (37): APOBEC3C, BCL11B, C16orf54, CBLB, CCDC141, DGKZ, DHX36, ELK4, GAN, HSPA1B, IKZF2, MALT1, MARK3, MDM4, PAFAH1B2, PAG1, PDE3B, PDE7A, POGZ, POLR3E, PRKAG2, PRKX, PRRC2A, RNF149, RRBP1, SETD2, SFPQ, SKIL, SLC16A3, STK17B, TGFB1, TNFAIP3, TNRC6B, TRAF4, WDR26, WNK1, ZBTB1
Column: tcr-15-10-747-supplementary.pdf-4-Gene

Paper: PMC13743262
